Paper: PMC8262617
Gene lists read by software from the paper's tables and supplementary files (Rummagene). Names were converted to human gene symbols, whatever the organism studied; row order is not kept.

Column: fgene-12-595436.nxml--Gene_names
Caption: macrophages, dendritic cells, neutrophils, monocytes, natural killer (NK) cells, and regulatory T cells (Tregs) (**Table 3**)  Correlation analysis between claudins and markers of immune cells in ovarian cancer via TIMER2.0Gene markersCD19CD79ACD8ACD8BCD1CHLA-DPA1HLA-DPB1HLA-DQB1HLA-DRAITGAXNRP1IRF5NOS2PTGS2CD163MS4A4AVSIG4CD86CSF1RKIR2DL1KIR2DL3KIR2DL4KIR2DS4KIR3DL1KIR3DL2KIR3DL3CCR7CEACAM8ITGAMCD2CD3DCD3ECCL2CD68IL10IL21BCL6IFNGSTAT1STAT4TBX21TNFIL17ASTAT3GATA3IL13STAT5ASTAT6CCR8FOXP3STAT5BTGFB1
Genes (23): CLDN22, CLDN12, CLDN1, CLDN8, CLDN20, CLDN10, CLDN23, CLDN34, CLDN5, CLDN19, CLDN14, CLDN17, CLDN9, CLDN15, CLDN11, CLDN2, CLDN4, CLDN3, CLDN25, CLDN7, CLDN6, CLDN16, CLDN18

Column: fgene-12-595436.nxml--Unnamed_2
Genes (52): CD8A, CD2, CD19, HLA-DPB1, IL10, TGFB1, KIR3DL3, TBX21, CD3E, KIR2DL1, KIR2DS4, GATA3, KIR2DL4, IL17A, STAT5A, STAT1, HLA-DRA, STAT3, CEACAM8, IL21, HLA-DPA1, CCR7, MS4A4A, CD86, TNF, BCL6, CD1C, IRF5, CD68, CD8B, CCR8, CD3D, IL13, PTGS2, NOS2, IFNG, FOXP3, NRP1, KIR3DL1, STAT5B, HLA-DQB1, CCL2, STAT4, KIR2DL3, CD79A, STAT6, CSF1R, CD163, ITGAX, ITGAM, KIR3DL2, VSIG4
